Paper: PMC12748074
Gene lists read by software from the paper's tables and supplementary files (Rummagene). Names were converted to human gene symbols, whatever the organism studied; row order is not kept.

Column: JAH3-14-e036336-s002.pdf-2-Protein
Genes (6): LEP, CXCL6, CXCL12, INHBC, P2RX6, KLKB1

Column: JAH3-14-e036336-s002.pdf-3-Unnamed_0
Genes (6): LEP, PLAT, KLKB1, INHBC, P2RX6, CXCL12
